Paper: PMC4731780
Source: Rummagene, which extracts columns of genes from supplementary tables. Genes are given as human symbols even where the study used another organism, and not in the table's order.

Column: srep19544.nxml--Unnamed_0
Caption: **Table 5**  Deleted Genes and deletion size reported for Phelan-McDermid Syndrome participants with and without mitochondrial complex abnormalitiesDeletion SizeMean (SD)Median [Min;Max]Deletion TypeTerminalInterstitialRingSpecific Gene DeletionPACSIN2TTLL1BIKMCATTSPOSCUBE1MPPED1SULT4A1PNPLA5PNPLA3SAMM50PARVBPARVGPRR5ARHGAP8NUP50UPK3AFBLN1ATXN10WNT7BMIRLET7A3MIRLET7BPPARAPKDREJTRMUCELSR1GRAMD4CERKBRLZBED4AKG12PIM3IL17RELMLC1MOV10L1SELOTUBGCP6MAPK12PLXNB2SAPS2SBF1NCAPH2SCO2TYMPCPT1BCHKBMAPK8IP2ARSASHANK3ACRRABL2B
Genes (48): SBF1, MPPED1, PIM3, ZBED4, CERK, TYMP, TSPO, UPK3A, MLC1, RABL2B, PACSIN2, PPP6R2, CELSR1, TTLL1, ATXN10, PARVG, ACR, MOV10L1, MAPK12, CHKB, PARVB, MAPK8IP2, SELENOO, SHANK3, GRAMD4, ARSA, BRD1, NCAPH2, IL17REL, SAMM50, TRMU, FBLN1, SULT4A1, SCO2, PNPLA5, PRR5, MCAT, NUP50, TUBGCP6, CPT1B, PLXNB2, SCUBE1, PKDREJ, WNT7B, ARHGAP8, PNPLA3, BIK, PPARA
